Gene lists read by software from the paper's tables and supplementary files (Rummagene). Names were converted to human gene symbols, whatever the organism studied; row order is not kept.

Genes (6): CCND1, HMGA2, LIN28B, MPO, WTAP, YTHDF1
Column: fonc-11-690641.nxml--Candidate_gene
Caption: gene polymorphism are relatively few. Here we summarized the significant hepatoblastoma susceptibility SNPs in **Table 3**  Summary of hepatoblastoma susceptibility SNPsMPOCCND1LINC00673HMGA2H19YTHDF1LIN28BWTAPhOGG1

Paper: PMC8335155
